Paper: PMC11043333
Gene lists read by software from the paper's tables and supplementary files (Rummagene). Names were converted to human gene symbols, whatever the organism studied; row order is not kept.

Column: 41467_2024_47004_MOESM1_ESM.pdf-9-Gene_names
Genes (18): ANXA2 CCDC80 CCN1 COL6A1 CST3 ECM1 FBLN2 LUM MMP1 MMP2 PKM POSTN SERPINE2 SOD1 SPARC TGFBI TIMP1 TIMP2
